Paper: PMC3108889
Gene lists read by software from the paper's tables and supplementary files (Rummagene). Names were converted to human gene symbols, whatever the organism studied; row order is not kept.

Column: ukmss-34332.nxml--Gene
Caption: TDP-43 are within genes encoding proteins with well-characterised functions in neuronal survival or development (**Table 2**)  Neuronal functions of proteins encoded by the alternative mRNA isoforms regulated by TDP-43AP2(TFAP2A)BIM(BCL2L11)CNTFRMADDMEF2DCDK5RAP2CTNND1DLC1FZ3 (FZD3)KIF2AKIF1BSOX6TLE1TNIKUNC5C
Genes (14): KIF2A CTNND1 CDK5RAP2 KIF1B CNTFR SOX6 DLC1 GTF3A MADD TNIK MEF2D BCL2L11 TLE1 UNC5C
